Paper: PMC7234814
Gene lists read by software from the paper's tables and supplementary files (Rummagene). Names were converted to human gene symbols, whatever the organism studied; row order is not kept.

Column: NIHMS1587871-supplement-2.xlsx-Table_S1-Protein_Abbr
Caption: and without psychosis history at unadjusted p < 0.05 an absolute Log2FC ≥ 1 (**Table S1**)
Genes (61): MRI1 TSR2 LYSMD1 MT3 NOP58 GGACT FBXO3 LPCAT2 FUNDC1 FBLN1 MCAT CSRP2 MAG LYZ SPIRE1 ATP5IF1 PMP2 IGLL5 NT5DC1 MAP3K5 SRSF1 NUDT1 SQOR BAIAP3 ADI1 HMGN2 APOL2 ENPP2 SYNPR PNMA2 RGN USP31 NLGN1 ACSS2 AMPD3 SNAP29 LMAN2L CD14 MOBP CDH6 GNG3 DCAF8 MRPL10 MVK ACAN TNC HIKESHI KIF3C CPNE1 DHCR7 AGA ABL2 ABCA8 PCBP3 AIF1L CISD3 OS9 SYT2 EPB41L4B GNS VASP

Column: nihms-1587871.nxml--Gene_name
Caption: at q < 0.4 level with an absolute Log2FC ≥ 1 (Fig. 1E and **Table 2**)  Differentially expressed protein groups (q < 0.4 and Log2 fold change [FC] ≥ |1|) in the DLPFC of BD patients with psychosis history (PSY) compared to BD without psychosis history (NoPSY)VASPTNCGNG3FBX03HIKESHICPNE1LYSM1SYNPRBAIAP3AMPD3ENPP2
Genes (9): CPNE1 GNG3 BAIAP3 TNC AMPD3 HIKESHI SYNPR VASP ENPP2
